Source: Rummagene, which extracts columns of genes from supplementary tables. Genes are given as human symbols even where the study used another organism, and not in the table's order.

Genes (5): NPY CELF2 GDAP1L1 FRMD4B CLIP4
Column: 384_2025_5055_MOESM1_ESM.docx-0-Nearest_gene

Paper: PMC12769658
